Paper: PMC10712104
Gene lists read by software from the paper's tables and supplementary files (Rummagene). Names were converted to human gene symbols, whatever the organism studied; row order is not kept.

Column: 12864_2023_9862_MOESM3_ESM.docx-2-Gene
Caption: Supplementary Material 3
Genes (45): CCNH, RBX1, ATR, CHEK2, CDC45, HNF4A, CDC7, BUB1, HSPG2, CAMK2B, WNT11, CDK2, CDK7, CDC20, NLK, DVL1, SKP1, PRRT2, CDK1, WNT2, RHOA, SMAD4, BUB3, ORC2, ROCK2, WNT6, PSEN1, MAD2L2, WNT16, ORC3, RUVBL1, ATM, SKP2, AXIN1, PCNA, HDAC9, PLK1, CUL1, ANAPC13, SMAD3, RBL1, MAPK8, INVS, RAC1, SMC1A
